Gene lists read by software from the paper's tables and supplementary files (Rummagene). Names were converted to human gene symbols, whatever the organism studied; row order is not kept.

Genes (606): AAK1 ABCA12 ABCC5 ABCG1 ABHD12 ABI1 ABR ACER3 ACO2 ACTR2 ACTR3 ACVRL1 ADA2 ADAM28 ADAM9 ADAP2 ADGRE5 ADGRG6 ADISSP ADM ADORA3 AFF1 AFTPH AGFG1 AKAP7 AKR1B10 ANKRD12 ANKRD13A ANO6 ARAP1 ARF1 ARHGAP15 ARHGAP17 ARHGAP21 ARHGAP25 ARHGAP4 ARHGEF2 ARID3A ARID5A ARL2 ARL4C ARL8B ARMCX3 ARRB2 ARRDC3 ARSA ARSB ARV1 ATAD2 ATF3 ATG3 ATG4C ATOSB ATP2A3 ATP2B1 ATP6AP1 ATP6V1A ATP6V1B2 ATP6V1C1 ATP6V1D ATP6V1G3 ATP7A ATXN2L ATXN7 BANK1 BATF3 BAZ1A BBX BCAP31 BCAT1 BCL2A1 BHLHE40 BIRC3 BMF BMP2K BNIP3L BRD2 BTK C3orf38 C5AR1 CALR CAMK1 CAP1 CAPRIN1 CARD11 CARD9 CARMIL1 CASP1 CASP8 CBFB CBL CCDC88A CCDC93 CCL23 CCL3L1 CCL4 CCL5 CCL8 CCNG1 CCPG1 CD180 CD2AP CD300C CD4 CD47 CD48 CD53 CD82 CD86 CDC42SE1 CDC5L CDKN2C CDNF CEBPZ CEPT1 CFLAR CHRNB1 CHSY1 CIRSR CISD2 CLIC2 CLPTM1L CMKLR1 CMPK2 CMYA5 CNOT1 COL4A6 COLGALT1 CREB3 CSF2RB CSK CSNK1A1 CSRNP1 CUX1 CXCL10 CXCR4 CYBB CYBC1 CYTIP DAPK1 DBF4 DBNL DDIT4 DDX41 DENND4B DIAPH2 DIP2B DNAJB1 DNAJC13 DNASE1L1 DOCK10 DOCK11 DOCK2 DOCK4 DOCK8 DRAM1 DRAM2 DTX3 DTX3L DUSP1 DUSP10 DUSP2 DYSF EBI3 EDN1 EIF3D EIF4E3 EIF4EBP1 EIF4G3 EIF4H EP300 EPB41L3 EPSTI1 ERAP1 ERO1A ETF1 ETHE1 ETV5 EVI2B FAM111B FAM91A1 FBXO39 FERMT3 FES FGD2 FGR FJX1 FKBP15 FKBP5 FLOT2 FNBP1 FOXN3 FOXRED2 FRMD4B FTL FUNDC1 FYB1 G6PD GABARAPL2 GALNT1 GBA1 GBP1 GGA2 GHSR GIMAP4 GIT2 GLA GLIPR1 GNA13 GNB4 GNPDA2 GOLM1 GPCPD1 GPR137B GRK3 GSAP GSDMD GYG1 H3-3A HACD4 HAVCR2 HBEGF HCK HCLS1 HECA HELZ HERC6 HFE HGS HIPK1 HLA-DRA HNRNPA2B1 HNRNPDL HOGA1 HPS3 HSP90AA1 HSPH1 ICAM1 ICAM2 ID1 ID2 IDE IER3 IER5 IFI44 IFIH1 IFNGR1 IFNGR2 IFT25 IGSF6 IL10RA INPP5D IPO5 IQGAP1 IQSEC1 IRF2 IRF5 IRF8 ITGA4 ITGAL ITGB5 ITPR2 ITSN1 JAK3 JDP2 KHSRP KIAA2013 KIF5B KLF13 KLF6 KPNA2 KPNB1 LAMTOR1 LAT2 LAX1 LCP1 LGALS8 LGMN LHFPL2 LMTK3 LPIN1 LPIN2 LRP10 LRRC25 LRRC8D LRRFIP1 LY86 LYN M6PR MACROH2A1 MAGT1 MAP3K8 MAPRE1 MAT2A MCOLN1 ME2 MERTK METTL21A MFSD11 MGAT4A MLF2 MPP1 MSL3 MSMB MXD3 MYLIP MYO1F MYO5A MYO9A NAAA NAMPT NCEH1 NCF4 NCKAP1L NCOA4 NDEL1 NDFIP1 NEBL NFAM1 NFE2L2 NFKB1 NFKBIA NFKBID NFKBIZ NIBAN1 NIN NKG7 NLRP3 NMI NR3C1 NR4A1 NRIP1 NXT2 OGDH OGFRL1 OS9 OSBPL11 OSTM1 OTULINL PABPC1 PAK2 PAMR1 PARM1 PARP12 PARP14 PCDH1 PDCD1LG2 PDCD4 PDE4B PDE7B PDGFC PDIA3 PDK4 PEDS1 PELI1 PFKFB3 PGD PHACTR1 PHKB PIAS1 PID1 PIGQ PIK3AP1 PITHD1 PJA2 PLAU PLAUR PLBD2 PLD1 PLEK PLEKHB2 PLEKHM1 PLK3 PLXNC1 PMAIP1 PNRC1 PPP1CA PPP1CC PPP1R18 PPP1R9B PPP3CA PPP4R3A PPT1 PRAM1 PRDM1 PRDX1 PREX1 PRKCD PRKD3 PRR13 PRRC2C PSEN1 PSEN2 PSMB10 PSMB8 PSMB9 PSME1 PSME2 PSMG4 PTAFR PTGS1 PTGS2 PTMA PTPN1 PTPN12 PTPN6 PTPRC PTPRCAP PTPRJ PUM2 PYCARD RAB20 RAB32 RAB35 RAB3IL1 RAB40B RAB5A RAB8B RANBP2 RAP1A RASA1 RASGEF1B RASSF2 RASSF4 REEP5 RELL1 RENBP RGCC RGS1 RGS10 RGS18 RGS19 RGS2 RHOB RHOQ RILPL2 RIN2 RIPK1 RNF13 RNF149 RNF181 RNH1 RNPEP RPIA RPS6KA1 RRAGC RTN4RL2 SARAF SAT1 SCARB2 SCD SCMH1 SCPEP1 SDCBP2 SELENOT SGMS1 SGPP1 SH2B3 SH3BP5 SH3PXD2B SHANK3 SHTN1 SIGLEC11 SIRPA SIRT2 SKIL SLC12A7 SLC15A3 SLC16A7 SLC22A23 SLC25A5 SLC35F6 SLC36A1 SLC38A6 SLC39A10 SLC3A2 SLC45A4 SLC46A2 SLC49A3 SLC66A2 SLC71A2 SLC7A7 SLC7A8 SLC8A1 SLC8B1 SMAD2 SMAP2 SMARCA2 SMC6 SMIM15 SNIP1 SNRNP200 SNX18 SNX22 SNX32 SNX8 SNX9 SP110 SPCS2 SPEN SPIC SPPL2A SPTBN2 SQSTM1 ST6GALNAC4 STAG2 STARD3NL STAT1 STAT2 STING1 STK10 STK17A STK17B STPG4 STX11 STXBP2 SUSD6 SYAP1 TAB2 TAGAP TBC1D1 TBC1D2B TBC1D9B TCF7L2 TCIRG1 TENT2 TENT5C TFEC THEMIS2 TIFA TIPARP TIPE2 TKT TLE4 TLR2 TLR4 TLR6 TLR8 TM2D2 TMEM144 TMEM245 TMEM26 TMEM35B TMEM59 TMEM60 TMEM86A TNF TNFAIP3 TNFAIP8 TNFRSF1B TPD52 TPR TRA2A TRAF3IP3 TRAFD1 TRIM38 TRIM47 TRPC6 TTC31 TUBB2B TUT7 TWF2 TXNL1 TXNRD1 UBB UBE2L6 UCP2 ULK2 UNC93B1 USP24 USP8 VAPB VAV1 VCAM1 VCPIP1 VMA22 VPS13C VPS26A VPS35 VPS35L VSIR WAS WASF2 WASHC3 WASHC4 WDFY3 WDR1 WDR37 WDR74 WIPF1 XPNPEP2 YBX1 YKT6 YPEL2 YTHDF2 YY1 ZBTB38 ZCCHC2 ZDHHC3 ZFP36 ZFYVE16 ZFYVE21 ZNF385A ZNF710 ZSWIM6 ZYX
Column: ADVS-11-2403095-s011.xlsb-Endo3_DEGs-Unnamed_0

Genes (992): AAK1 ABCA1 ABCC5 ABCG1 ABHD12 ABI1 ABR ACER3 ACKR5 ACO2 ACP2 ACP5 ACTB ACTN1 ACTR2 ACTR3 ACVRL1 ADA2 ADAM28 ADAM9 ADAP2 ADGRE5 ADGRF5 ADGRG6 ADGRL4 ADISSP ADM ADORA3 AFF1 AFTPH AGFG1 AIF1 AKAP7 AKR1B1 ALKAL2 ALOX5AP ANKRD12 ANKRD13A ANO6 ANXA1 AP1B1 AP2A2 AP2M1 AP2S1 APBB1IP APC APLP2 APP ARAP1 ARF1 ARGLU1 ARHGAP15 ARHGAP17 ARHGAP21 ARHGAP25 ARHGAP4 ARHGDIA ARHGDIB ARHGEF2 ARID3A ARID5A ARL2 ARL4C ARL5B ARL6IP1 ARL8B ARMCX1 ARMCX3 ARPC1B ARPC2 ARPC3 ARPC4 ARPC5 ARRB2 ARRDC3 ARSA ARSB ARV1 ASAH1 ATAD2 ATF3 ATG3 ATG4C ATOSB ATP2A3 ATP2B1 ATP6AP1 ATP6AP2 ATP6V0B ATP6V0D1 ATP6V1A ATP6V1B2 ATP6V1C1 ATP6V1D ATP6V1F ATP6V1G1 ATP6V1G3 ATP7A ATXN2L ATXN7 AXL B2M BACH1 BANK1 BATF3 BAZ1A BBX BCAP31 BCAT1 BCL2A1 BHLHE40 BIRC3 BLVRB BMF BMP2K BNIP3L BRD2 BRI3 BST2 BTK C1QA C1QB C1QC C3orf38 C4BPA C5AR1 CADM1 CALHM6 CALR CAMK1 CANX CAP1 CAPRIN1 CAPZA1 CAPZA2 CAPZB CARD11 CARD9 CARMIL1 CASP1 CASP10 CASP7 CASP8 CBFB CBL CCDC88A CCDC93 CCL14 CCL23 CCL3L1 CCL4 CCL5 CCL8 CCND1 CCNG1 CCPG1 CD163 CD164 CD180 CD2AP CD300C CD302 CD4 CD44 CD47 CD48 CD53 CD63 CD68 CD81 CD82 CD86 CDC42 CDC42SE1 CDC5L CDH5 CDKN2C CDNF CEBPB CEBPZ CEPT1 CFD CFL1 CFLAR CFP CHRNB1 CHSY1 CIRSR CISD2 CLEC3B CLEC4F CLIC1 CLIC2 CLPTM1L CLTA CLTC CMKLR1 CMPK2 CMTM7 CMYA5 CNDP2 CNOT1 COL4A6 COLGALT1 COMMD6 COQ10B CORO1B CPT1C CREB3 CREG1 CSF1R CSF2RB CSK CSNK1A1 CSRNP1 CSRP1 CST3 CSTB CTRC CTSA CTSB CTSC CTSD CTSH CTSS CTSZ CTTNBP2NL CUX1 CX3CR1 CXCL10 CXCR4 CYBA CYBB CYBC1 CYBRD1 CYSLTR2 CYTIP DAPK1 DBF4 DBNL DCBLD1 DDIT4 DDX3X DDX41 DEK DENND4B DIAPH2 DIP2B DNAJB1 DNAJC13 DNASE1L1 DNASE1L3 DNASE2 DOCK10 DOCK11 DOCK2 DOCK4 DOCK8 DPP7 DRAM1 DRAM2 DTX3 DTX3L DUSP1 DUSP10 DUSP2 DUSP5 DYSF EBI3 ECM1 EDN1 EEF1A1 EEF1B2 EGFL7 EHD3 EIF2AK2 EIF3D EIF4A1 EIF4E3 EIF4EBP1 EIF4G3 EIF4H ELF1 ENO1 EP300 EPB41 EPB41L2 EPB41L3 EPS15 EPSTI1 ERAP1 ERBIN ERO1A ETF1 ETHE1 ETS2 ETV5 EVI2B EVL F11R F8 FAM111B FAM91A1 FBXO39 FCER1G FCGR3A FCGRT FCHO2 FCN2 FERMT3 FES FGD2 FGR FJX1 FKBP15 FKBP5 FLI1 FLOT2 FLT4 FNBP1 FOLR1 FOS FOSB FOXN3 FOXRED2 FRMD4B FTL FUCA1 FUNDC1 FYB1 G3BP2 G6PD GABARAPL2 GADD45B GALNS GALNT1 GAPDH GBA1 GBP1 GGA2 GHSR GIMAP4 GIT2 GLA GLIPR1 GLMP GLUL GM2A GMFG GNA13 GNAI2 GNB1 GNB4 GNG10 GNPDA1 GNPDA2 GNS GOLM1 GPCPD1 GPD1L GPI GPNMB GPR137B GPR34 GPX1 GRB10 GRB2 GRK3 GRN GSAP GSDMD GUSB GYG1 H3-3A HACD4 HAVCR2 HBEGF HCK HCLS1 HECA HELZ HERC6 HERPUD1 HEXB HFE HGS HIPK1 HK1 HLA-DRA HMOX1 HNMT HNRNPA2B1 HNRNPDL HPGD HPRT1 HPS3 HS3ST3B1 HSP90AA1 HSPA6 HSPA8 HSPB1 HSPH1 ICAM1 ICAM2 ID1 ID2 ID3 IDE IER3 IER5 IFI30 IFI44 IFI44L IFIH1 IFIT1 IFIT2 IFIT5 IFITM1 IFITM3 IFNAR1 IFNGR1 IFNGR2 IGSF6 IL10RA IL18 IL6R INPP5D INSIG1 IPO5 IQGAP1 IQGAP2 IQSEC1 IRF1 IRF2 IRF5 IRF7 IRF8 ISG15 ITGA4 ITGA9 ITGAL ITGAV ITGB2 ITGB5 ITM2B ITPR2 ITSN1 JAK1 JAK3 JDP2 JPT1 KCNE3 KDR KHSRP KIAA2013 KIF5B KLF13 KLF2 KLF6 KPNA2 KPNB1 LAMP1 LAMP2 LAMTOR1 LAMTOR3 LAMTOR5 LAPTM4A LAPTM5 LAT2 LAX1 LCP1 LCP2 LGALS3BP LGALS8 LGMN LHFPL2 LIPA LITAF LMO2 LPIN1 LPIN2 LRP10 LRPAP1 LRRC25 LRRC8D LRRFIP1 LY86 LY9 LY96 LYN LYVE1 M6PR MACROH2A1 MAF MAGT1 MAN2A1 MAN2B1 MAP3K8 MAPRE1 MARCKS MAT2A MAT2B MB21D2 MBNL1 MCOLN1 ME2 MERTK METTL21A MFSD1 MGAT1 MGAT4A MLF2 MMP14 MMRN2 MOB1A MPP1 MRC1 MS4A7 MSL3 MSMB MSN MSR1 MX1 MX2 MXD3 MYADM MYC MYCT1 MYLIP MYO1F MYO5A MYO7A MYO9A NAAA NAGK NAMPT NAP1L1 NCEH1 NCF4 NCKAP1L NCOA4 NDEL1 NDFIP1 NEBL NECAP2 NELL2 NFAM1 NFE2L2 NFIL3 NFKB1 NFKBIA NFKBID NFKBIZ NIBAN1 NIN NKG7 NLRP3 NMI NPC2 NPL NR3C1 NR4A1 NRIP1 NRP1 NRP2 NT5C2 NTAN1 NUPR1 NXT2 OAS2 OAZ1 OGDH OGFRL1 OIT3 OS9 OSBPL11 OSBPL1A OSMR OSTF1 OSTM1 OTULINL P4HA1 PABPC1 PAK2 PAMR1 PARM1 PARP12 PARP14 PCDH1 PCNA PDCD1LG2 PDCD4 PDE4B PDE7B PDGFC PDIA3 PDK4 PDXK PEDS1 PELI1 PFKFB3 PFN1 PGD PGK1 PHACTR1 PHF11 PHKB PHTF2 PIAS1 PICALM PID1 PIK3AP1 PIK3C2A PIM3 PIP4K2A PITHD1 PJA2 PLAU PLAUR PLBD2 PLD1 PLD3 PLEK PLEKHA2 PLEKHB2 PLEKHF2 PLEKHM1 PLEKHO1 PLIN2 PLK2 PLK3 PLVAP PLXNC1 PLXND1 PMAIP1 PML PNRC1 PNRC2 POC1A POLB PPIA PPP1CA PPP1CC PPP1R10 PPP1R18 PPP1R9B PPP3CA PPP4R3A PPT1 PRAM1 PRCP PRDM1 PRDX1 PREX1 PRICKLE1 PRKACB PRKAR1A PRKCD PRKD3 PRPS2 PRR13 PRRC2C PRXL2A PSAP PSEN1 PSEN2 PSMA6 PSMB10 PSMB8 PSMB9 PSME1 PSME2 PSMG4 PTAFR PTBP3 PTGS1 PTGS2 PTMA PTPN1 PTPN12 PTPN18 PTPN6 PTPRC PTPRCAP PTPRJ PUM2 PXK PYCARD QKI RAB10 RAB20 RAB32 RAB35 RAB3IL1 RAB40B RAB5A RAB5C RAB7A RAB8B RAC1 RALB RAMP2 RANBP2 RAP1A RAP1B RASA1 RASGEF1B RASSF2 RASSF4 RCSD1 REEP5 REL RELL1 RENBP RESF1 RFTN1 RGCC RGL1 RGS1 RGS10 RGS18 RGS19 RGS2 RHOA RHOB RHOQ RILPL2 RIN2 RIPK1 RNF13 RNF149 RNF181 RNF19B RNF2 RNH1 RNPEP RPIA RPL10 RPLP0 RPS11 RPS23 RPS6KA1 RRAGC RTN4RL2 S100A11 S1PR1 SAMD9 SARAF SASH1 SAT1 SCARB1 SCARB2 SCD SCMH1 SCPEP1 SDC3 SDCBP SELENOP SELENOT SEMA3A SERF2 SERPINB9 SFT2D1 SGK1 SGMS1 SGPP1 SH2B3 SH3BGRL3 SH3BP5 SH3GLB1 SH3PXD2B SHTN1 SIGLEC1 SIPA1 SIRPA SIRT2 SKAP2 SKIL SLC12A7 SLC15A3 SLC16A7 SLC22A23 SLC25A5 SLC35F6 SLC36A1 SLC38A6 SLC39A10 SLC3A2 SLC40A1 SLC43A2 SLC45A4 SLC46A2 SLC48A1 SLC49A3 SLC66A2 SLC71A2 SLC7A7 SLC7A8 SLC8A1 SLC8B1 SLC9A9 SLCO2B1 SMAD2 SMAP2 SMARCA2 SMC6 SMIM15 SMNDC1 SMPDL3A SNAP23 SNRNP200 SNX10 SNX13 SNX18 SNX2 SNX3 SNX6 SNX8 SNX9 SOD2 SON SOX18 SP110 SPCS2 SPEN SPI1 SPIC SPON2 SPPL2A SPTBN2 SQSTM1 SRGN SRI ST3GAL5 ST6GALNAC4 ST8SIA4 STAB1 STAG2 STARD3NL STAT1 STAT2 STC1 STING1 STK10 STK17A STK17B STPG4 STX11 STX12 STXBP1 STXBP2 SUMO1 SUSD6 SYAP1 TAB2 TAGAP TALDO1 TBC1D1 TBC1D2B TBC1D9B TCF7L2 TCIRG1 TCN2 TENT2 TENT5C TFEC TGFB1 TGFBI TGFBR2 TGFBR3 THEMIS2 TIE1 TIFA TIMD4 TIPARP TIPE2 TKT TLE4 TLN1 TLNRD1 TLR2 TLR4 TLR6 TLR8 TM2D2 TM4SF18 TMBIM6 TMCC3 TMED5 TMEM106A TMEM144 TMEM150C TMEM245 TMEM26 TMEM35B TMEM59 TMEM60 TMEM86A TMSB10 TMSB15B TMSB4X TNF TNFAIP3 TNFAIP8 TNFRSF1A TNFRSF1B TNFRSF21 TNS3 TOR4A TP53INP1 TPD52 TPI1 TPM3 TPP1 TPR TRA2A TRAF3IP3 TRAFD1 TRIB1 TRIM22 TRIM38 TRIM47 TRPC6 TSPAN11 TSPAN14 TSPAN4 TTC3 TUBB2B TUT7 TWF2 TXNIP TXNL1 TXNRD1 TYROBP UBB UBE2D3 UBE2L6 UCP2 UGCG ULK2 UNC93B1 USO1 USP24 USP8 UST VAPB VAV1 VAV3 VCAM1 VCPIP1 VMA22 VMP1 VPS13C VPS26A VPS35 VPS35L VPS36 VSIG4 VSIR WAS WASF2 WASHC3 WASHC4 WDFY3 WDR1 WDR37 WDR74 WIPF1 WSB1 YBX1 YBX3 YKT6 YPEL2 YTHDF2 YY1 ZBTB38 ZCCHC2 ZDHHC3 ZEB2 ZFAND5 ZFP36 ZFP36L1 ZFP36L2 ZFYVE16 ZFYVE21 ZMIZ1 ZNF385A ZNF710 ZNFX1 ZNRF2 ZSWIM6 ZYX
Column: ADVS-11-2403095-s011.xlsb-Endo3_DEGs-gene

Genes (652): ABCG2 ABHD17A ABLIM1 ACBD6 ACKR3 ACTN4 ACVRL1 ADAM10 ADAM15 ADAMTS1 ADAMTS9 ADGRF5 ADGRG1 ADGRG6 ADGRL4 AGRN AKAP12 AKT3 AMD1 ANP32E ANXA1 ANXA5 AOPEP AP1AR APBB2 APC APLNR APOA1 APOLD1 APP ARF4 ARF6 ARGLU1 ARHGAP28 ARHGAP29 ARHGAP31 ARHGEF2 ARID4B ARL15 ARL4A ARL5B ARMCX1 ARMCX2 ARMCX3 ARPC5L ARRB1 ASAP2 ATF3 ATF4 ATL2 ATP13A3 ATP2B1 ATP2B4 ATP6V1F ATRX B2M B4GALT1 BAG3 BCAM BCL6B BCLAF1 BCR BHLHE40 BIRC3 BMPER BMX BRD2 BST2 BZW1 CALCOCO2 CALCRL CALM1 CAPG CARD19 CASP10 CASP8 CASTOR1 CAV2 CAVIN1 CAVIN2 CAVIN3 CCDC28B CCDC85B CCM2L CCN1 CCN2 CCND2 CCNL1 CCNL2 CCNYL1 CD151 CD2AP CD320 CD34 CD9 CD93 CDC42EP3 CDH5 CDK17 CDK2AP2 CDKN1A CDKN1C CDV3 CFD CFL1 CHD1 CHD3 CHIC2 CHP2 CIART CKS2 CLDN5 CLEC14A CLEC1A CLEC2B CLIC1 CLIC2 CLTB CNIH1 CNOT6L COL15A1 COQ10B CRABP1 CRIM1 CRIP2 CRK CSRNP1 CTBP2 CTNNA1 CTNNB1 CTNNBIP1 CX3CR1 CXCL2 CXCR4 CYCS CYYR1 DAAM1 DAG1 DCAF7 DCHS1 DDIT4 DDX17 DDX5 DENR DEPP1 DHX9 DIAPH2 DIPK1B DLL4 DNAJA1 DNAJB1 DNAJB4 DOCK9 DPY19L1 DRAP1 DST DUSP1 DUSP5 DYNC1LI2 DYNLT3 DYRK3 ECE1 EDN1 EDNRB EFNA1 EFNA5 EFNB1 EFNB2 EGFL7 EGR1 EIF1 EIF3J EIF4A1 EIF4B EIF4E EIF4G2 ELK3 EML4 EMP1 ENPP6 EPAS1 EPB41L4A EPN1 ESAM ETS2 EXOC3L2 F11R F8 FABP5 FAM111A FAM171A1 FBL FBLIM1 FBLN2 FBXL20 FBXL7 FBXO22 FER FGD5 FGF2 FILIP1 FILIP1L FJX1 FLI1 FLNB FLRT2 FLT1 FNBP4 FOS FOSB FOXO1 FOXP1 FRMD4B FRYL FSCN1 FSTL1 FUBP1 FUNDC1 FYN FZD6 GABARAPL1 GABARAPL2 GADD45A GADD45G GARRE1 GHSR GINM1 GJA4 GJA5 GLA GLS GMNN GNAI2 GNAS GOLM2 GPBP1 GPIHBP1 GRB10 GTF2I H2AZ1 H3-3A HDAC7 HDGFL3 HERC6 HES1 HES4 HEY1 HIF1A HLA-DRA HLTF HMCN1 HMGB1 HNRNPA0 HNRNPA1 HNRNPH3 HSP90AA1 HSP90AB1 HSPA12B HSPA8 HSPB1 HSPG2 HSPH1 HTRA1 HYAL2 ICAM2 ID1 ID2 ID3 IER5 IFITM1 IFITM3 IFNAR1 IFNGR1 IFRD1 IFT20 IGFBP2 IGFBP7 IL33 ILF3 INSR IPO11 IQGAP1 IRF1 IRF2 ISG15 ITGA5 ITGA6 ITM2A ITM2B ITPRID2 IVNS1ABP JAG1 JAM2 JARID2 JCAD JMJD1C KARS1 KCNE3 KIAA0930 KITLG KLF10 KLF2 KLF4 KLF6 KMT2E KPNA4 KTN1 LAMA4 LAPTM4A LDB2 LIMA1 LIMCH1 LIMS2 LITAF LMCD1 LMNA LMO2 LRATD2 LRCH3 LRRC3B LRRC70 LRRFIP1 LTBP1 LTBP4 LUZP1 MACF1 MACROH2A1 MAFF MAN2A1 MAP1LC3A MAP2K3 MAP4K4 MAP7D1 MAST4 MBNL1 MBNL2 MDFIC MDK MDM4 MECOM MEF2A MEF2C MEIS2 MFNG MGAT1 MGAT5 MIDN MLLT3 MMRN2 MOSPD2 MRAS MRPL17 MRTFB MSH6 MSN MTCH1 MTSS1 MTUS1 MYADM MYCBP2 MYCT1 MYL12A MYO10 MYO5A MYO6 MYRIP N4BP1 NAP1L1 NAV1 NCK1 NCKAP1 NCOA3 NCOA7 NDRG1 NEDD9 NFAT5 NFE2L1 NFIB NFIL3 NFKBIA NFKBIB NHERF2 NIBAN2 NOCT NOTCH1 NOTCH4 NPDC1 NR2F2 NR4A1 NREP NTAN1 NTN4 NUAK1 NUDT14 NUDT3 NUFIP2 NXN OAZ2 OLFML2A ORAI1 OSBPL9 PABPC1 PAK2 PALM2AKAP2 PBX1 PCDH17 PCF11 PCMTD1 PDCD4 PDGFD PDLIM5 PDLIM7 PDZD8 PEA15 PECAM1 PELI1 PELO PFDN2 PGM2 PGRMC1 PHACTR2 PHACTR4 PHLDA2 PIEZO1 PIK3C2A PIK3C2B PIM3 PJA2 PLCB1 PLEC PLEKHG1 PLEKHG5 PLEKHO1 PLK2 PLPP1 PLS3 PLSCR3 PLVAP PMEPA1 PNN PNRC1 PPIG PPP1R15A PPP2R2A PPP2R5A PPP3CA PRDX2 PREX2 PRKCH PRNP PRR13 PRRC2C PSAP PSMA6 PSMB9 PSMD12 PTMA PTP4A3 PTPN12 PTPN18 PTPRB PTPRM PUS7 RAB11A RAC1 RALB RALGAPA1 RAMP2 RAP2A RAPGEF2 RAPGEF5 RASSF9 RB1 RBM3 RBMS1 RDX REEP3 RESF1 REV3L RFK RFTN2 RGS3 RHOA RHOB RND1 RND3 RNF149 RNF19A RNF19B ROBO4 RPL23 RPS20 RPS27A RPS6KA3 RPS9 RRAS RSRC2 RUNX1T1 RYBP S100A10 S1PR1 SAMD8 SAMHD1 SAT1 SBDS SCAF11 SDC1 SDCBP SELENOW SEMA3G SERBP1 SERINC3 SERINC5 SERPINE1 SERTAD1 SF3B1 SH3BGRL3 SHC1 SHE SHOC2 SKIL SLC25A25 SLC25A36 SLC38A2 SLC45A4 SLC50A1 SLCO2A1 SLK SLPI SMAD2 SMAD7 SMCHD1 SNAPC1 SNRK SOCS3 SOCS4 SOS1 SOX13 SOX17 SOX18 SOX7 SPAG9 SPARCL1 SPTAN1 SPTBN1 SREK1 SRGN SRPK2 SRSF7 SSB ST8SIA4 STC1 STING1 STMN1 STOM STRN3 STXBP1 SUMO1 SUSD6 SWAP70 SYNCRIP SYNE2 TAMALIN TANC1 TAOK2 TBC1D1 TBCD TCF4 TCF7 TEAD2 TEK TGFBR2 TGM2 THBS1 TIE1 TIFA TIMP1 TIMP3 TIPARP TJP1 TLE1 TLE4 TLE5 TM4SF1 TM6SF1 TMED10 TMEM123 TMEM140 TMEM245 TMEM47 TMEM87A TMOD3 TMSB10 TMSB15B TMSB4X TNFAIP3 TNPO1 TNS2 TOP2B TOPORS TP53I11 TPD52 TPM3 TPM4 TRA2B TRAK1 TRIB1 TRIM47 TRIO TSC22D2 TSPAN12 TSPAN13 TSPAN9 TUBA1B TUBB4B TUT4 TWF2 TXN TXNRD1 UACA UBB UBC UBE2B UBE2K UBE2L6 UBR2 UHRF2 USP53 UTRN VEGFC VIM VMP1 VPS36 VSIR VWF WLS WSB1 WWTR1 YBX3 YES1 YIPF4 YTHDF2 YWHAH YWHAZ ZBTB10 ZDHHC14 ZFAND5 ZFP36 ZFP36L1 ZFP36L2 ZNF207 ZNF532
Column: ADVS-11-2403095-s011.xlsb-Endo4_DEGs-gene

Genes (570): ACKR5 ACSL4 ACTB ACTR2 ACTR3 ADAM23 ADD3 ADGRE5 ADGRG1 ADGRL4 AGO2 AHCTF1 ALOX5AP ANKRD12 ANP32E ANXA1 AP1B1 APBB1IP ARF6 ARHGAP25 ARHGAP30 ARHGAP45 ARHGDIB ARL15 ARL5B ARPC1B ARPC2 ARPC3 ARPC4 ARPC5 ARPC5L ATAD1 ATF4 ATP1B1 ATP2B1 ATP6V1G1 ATP8A1 B2M B3GNT2 BAZ1A BCL2A1 BCLAF1 BHLHE40 BIRC3 BPTF BRD2 BTF3 BTG1 C21orf91 C5AR1 CAB39 CAP1 CAPG CAPNS1 CAPZA1 CAPZB CAVIN2 CBL CBLB CBX4 CCDC50 CCL4 CCL5 CCND3 CCNG2 CCNI CCNL1 CCPG1 CCT5 CD2 CD37 CD3D CD44 CD47 CD48 CD53 CD69 CD93 CDC42 CDK17 CDK2AP2 CDV3 CEBPB CFL1 CHD3 CHD7 CHSY1 CKS2 CLDN5 CLIC1 CLK1 CMC1 CNN2 CNOT6L CNOT9 CORO1A CORO1C COX7A2L COXFA4L3 CREM CRIP1 CRLF3 CSF2RB CSK CST7 CTRC CTSC CTSW CX3CR1 CXCL2 CXCR4 CYBA CYFIP2 CYSLTR2 CYTH1 CYTIP DDIT4 DDX21 DDX3X DDX46 DDX5 DHX9 DIAPH1 DNAJA1 DNAJC8 DOCK10 DOCK2 DOCK8 DUSP2 DUSP4 DUSP5 ECM1 EEF1A1 EEF1B2 EHD3 EIF2AK2 EIF3E EIF3F EIF3G EIF4B ELF1 ELL EMB EMP3 ENO1 EPS15 EPSTI1 ETS1 EVI2B EZR FAM167B FBXO33 FCER1G FCGR3A FCN2 FERMT3 FGD3 FGL2 FGR FLI1 FNBP1 FNBP4 FYB1 FYN GABBR1 GBP1 GIMAP4 GLA GLS GMFG GNA13 GNAI2 GNG10 GPR171 GPR183 GPSM3 GPX1 GRB10 GRB2 GRK6 GSE1 GYG1 H3-3A HBEGF HCLS1 HELZ HERC6 HERPUD1 HK1 HLA-DRA HMGB2 HNRNPAB HNRNPD HNRNPDL HNRNPH1 HNRNPLL HOPX HSD11B1L HSP90AA1 HSP90AB1 HSPA8 HSPH1 ID2 IFI44L IFIH1 IFIT1 IFITM1 IFNAR1 IFNGR1 IKZF2 IKZF5 IL4R INPP5D IQGAP1 IRAK2 IRF2BP2 IRF8 ISG15 ITGA4 ITGAL ITGAM ITGB2 ITK ITM2C IVNS1ABP JAK1 JAK3 JARID2 JMJD1C JPT1 KDM6B KDM7A KDR KLF13 KLF4 KLF6 KLRB1 KLRC1 KLRK1 KMT2E LAPTM5 LASP1 LAT2 LBR LCK LCP1 LCP2 LDHA LEPROTL1 LIMD2 LITAF LRCH1 LRRFIP1 LY9 LYN LYVE1 MAF MAP2K3 MAP3K8 MAPRE1 MAPRE2 MAX MBNL1 ME2 MED13L METRNL MEX3C MKNK2 MOB1A MRC1 MSN MXD1 MYADM MYL12A NABP1 NAMPT NANS NCOA3 NDEL1 NEDD9 NELL2 NFIL3 NFKB1 NFKBIA NFKBIZ NHERF1 NIN NIPBL NKG7 NOL11 NPM1 NR4A1 NR4A2 NR4A3 NSD3 NT5C3A NUCLEOLIN NUDT3 NUFIP2 NUP50 OAZ1 ODC1 OGT OIT3 OSBPL8 OSTF1 PARP12 PARP14 PCBP1 PCDH12 PCNA PDE3B PDE4B PDE4D PDXK PELI1 PER1 PFKFB3 PFN1 PGK1 PHACTR1 PHF11 PIK3R1 PIM1 PIP4K2A PLAUR PLEK PLEKHF2 PLP2 PLXNC1 PLXND1 PMAIP1 PNN PNPLA8 PNRC1 PNRC2 PPP1R12A PPP1R15A PPP1R18 PRDM1 PRF1 PRICKLE1 PRKACB PRKCB PRKCH PRP4K PRPF40A PRRC2C PSMB8 PSMB9 PSME1 PSPC1 PTBP3 PTMA PTPN1 PTPN12 PTPN18 PTPN2 PTPN22 PTPN6 PTPRC PTPRCAP PTPRE R3HDM4 RAB31 RAB8B RABGEF1 RAC2 RACK1 RALBP1 RAP1A RAP1B RARA RASAL2 RASSF1 RASSF2 RBM3 RBPJ RDX REL RESF1 RGCC RGS1 RGS19 RGS2 RGS3 RILPL2 RIN3 RIPOR2 RNF13 RNF149 RNF19B ROCK1 RORA RPL10 RPL11 RPL14 RPL15 RPL22 RPL23 RPL23A RPL28 RPL3 RPL35 RPL35A RPL36A-HNRNPH2 RPL36AL RPL37 RPL38 RPL4 RPL6 RPL7A RPLP0 RPLP2 RPS11 RPS12 RPS13 RPS15 RPS15A RPS16 RPS18 RPS19 RPS20 RPS23 RPS25 RPS27A RPS3 RPS3A RPS4X RPS5 RPS8 RPS9 RPSA RRM2 RSBN1L RSRC2 RTF2 RUNX2 RUNX3 S100A10 S100A4 S100A6 SAMD9 SAMSN1 SASH3 SAT1 SATB1 SDCBP SELL SEPTIN1 SEPTIN6 SERBP1 SERPINB1 SERTAD1 SETX SF3B1 SFMBT2 SGK1 SH2D1A SH2D3C SH3BGRL3 SH3KBP1 SINHCAF SIPA1 SKAP2 SKIL SLC11A2 SLC25A36 SLC4A7 SLC71A1 SLC9A9 SMAP2 SMARCE1 SMC4 SMCHD1 SMNDC1 SNRK SNU13 SNX10 SNX2 SNX6 SOD3 SON SP110 SP3 SP4 SPI1 SRGN SRPK1 SRRM1 SRSF10 SRSF2 SRSF3 SRSF5 SRSF7 ST6GALNAC4 ST8SIA4 STAB1 STAT1 STK17A STK17B STK4 STX11 SUPT4H1 TAF1D TAGAP TCF7 TCN2 TEK TGFB1 TGFBR2 TGFBR3 TIMP1 TIPARP TLE3 TLE4 TMSB10 TMSB15B TMSB4X TNFAIP3 TNFAIP8 TNFRSF1B TP53I11 TPM3 TPT1 TRA2B TRAT1 TRIB1 TRIM22 TSPO TUBA4A TUBB2B TUT4 TUT7 TXK TYROBP UBA1 UBALD2 UBE2V1 UBN1 UBR2 UCP2 UGCG UGT8 UNC119 UPP1 USP15 VASP VAV3 VMO1 WAS WDR1 WDR26 WDR74 WIPF1 WTAP XCL1 YTHDF2 YWHAB YWHAZ ZBTB41 ZC3HAV1 ZDHHC20 ZFP36L1 ZFP36L2 ZMIZ1 ZNF292 ZNRF2 ZSWIM6 ZYX
Column: ADVS-11-2403095-s011.xlsb-Endo5_DEGs-gene

Genes (718): ABCA1 ABCG2 ABI3BP ABR ACER3 ACKR1 ACKR3 ACKR5 ACLY ADAM10 ADAM15 ADAM23 ADAMTS1 ADAMTS4 ADAR ADCY4 ADD3 ADGRF5 ADGRL2 ADGRL4 AFDN AGO1 AGRN AKT3 AMOT AMOTL1 ANKRD50 ANO6 ANP32E ANXA1 ANXA2 ANXA5 AOPEP AP2B1 APLNR APLP2 APP ARF1 ARF4 ARF6 ARHGAP29 ARHGAP31 ARHGAP45 ARHGEF2 ARHGEF3 ARL4A ARL4D ARL5B ARL6IP5 ARNT ARRB1 ASB9 ATF2 ATG3 ATL2 ATN1 ATOSB ATP1A1 ATP2B4 ATP8B1 AVPI1 B2M B3GNT3 B4GALT5 BAD BAZ2A BBX BCAM BCL6B BCLAF1 BHLHE40 BIRC3 BLTP1 BMP2 BMP4 BRD2 BST2 BTBD7 C1orf115 C21orf91 C5orf15 CA8 CACNA2D1 CALCOCO2 CALCRL CALML4 CAPG CAPZA2 CARHSP1 CARMIL1 CASKIN2 CASTOR1 CAVIN2 CAVIN3 CCDC50 CCM2L CCND2 CCND3 CCNI CCS CD109 CD151 CD200 CD2AP CD34 CD47 CD9 CD93 CDC42BPB CDC42EP1 CDC42EP3 CDH11 CDH5 CDK2AP1 CDK2AP2 CDKN1B CEBPD CEMIP CEMIP2 CEP295 CETN3 CFD CFL1 CGGBP1 CHCHD3 CHD4 CHD9 CHIC2 CHRNB1 CHTOP CLDN5 CLDND1 CLEC2B CLEC3B CLIC1 CLIC5 CLSTN1 CLSTN3 CMAS CMTM3 CMTM8 CNIH1 CNN3 CNOT2 COL5A2 COQ10B CORO1C COX17 CREBL2 CRIM1 CRIP2 CRK CSDE1 CSF1 CTNND1 CUX1 CXADR CXCL2 CYCS CYP1B1 CYP26B1 CYTH1 CYTH2 CYYR1 DAAM1 DAPK1 DCHS1 DDAH2 DDX39B DDX5 DHRS3 DNM2 DOC2B DOK4 DST DUSP15 DUSP4 DUSP5 DYNLL1 DYNLRB1 ECE1 EDN1 EDNRB EEF1A1 EEF1G EEF2 EGFL7 EIF1 EIF1AX EIF2AK1 EIF4G2 ELAVL1 ELF2 ELK3 ELOVL1 EML4 EMP1 EMP3 ENC1 ENG ENO1 ENPP1 EOGT EPB41 EPB41L4A EPHB4 ESAM ETS1 ETV3 EXOC3L2 EXOC6 EXOC6B FAM110D FAM111A FAM124A FAM167B FAM171A1 FAM89B FBLIM1 FBLN2 FBN1 FBXO39 FCER1A FCN2 FGD5 FGF13 FHIP1B FILIP1L FJX1 FLI1 FLRT2 FLRT3 FNBP1L FOS FOSB FOXP1 FRMD4B FRMD6 FSCN1 FSTL1 FUCA1 FUT8 FYN FZD6 G6PD GABARAPL1 GALNT18 GARRE1 GATA4 GATA6 GBP1 GCH1 GFER GFOD2 GHSR GJA1 GJA4 GNAI2 GNB1 GNB2 GOLM1 GPM6A GPRC5B GPS1 GRAMD1A GRK2 GSE1 GUK1 HDAC7 HERC6 HHEX HIF1A HLA-DRA HLTF HMCN1 HNRNPA0 HOXA5 HPCAL1 HS3ST1 HSPA12B HSPG2 HYAL1 HYAL2 ICAM1 ID3 IER5 IFI35 IFIT1 IFITM3 IFNAR1 IGF2BP2 IGFBP2 IGFBP5 IL13RA1 IL1R1 IL27RA IL33 IL6 IMMP1L INPP1 INPP5F IPO11 IPO4 IPO7 IRF1 ISG15 ITGA5 ITGA9 ITGB1 ITGB4 ITGB5 ITM2A ITPK1 JAG1 JAM2 JAM3 JCAD KANK3 KCNMA1 KDM7A KIDINS220 KIF13A KLF11 KLF13 KLF2 KLF3 KLF4 KLHL13 KMT2E KTN1 LAMB1 LAPTM4A LASP1 LDB2 LDHA LDLRAD3 LFNG LGALS3BP LHFPL2 LHX6 LIFR LIMS2 LMCD1 LMO2 LRATD2 LRCH3 LRIG1 LRRC32 LRRC70 LRRC8A LRRC8C LTBP1 LUZP1 LYNX1 MAN1C1 MAP1LC3A MAP4K4 MAP7D1 MAPRE2 MARCHF8 MAX MBNL2 MDK ME2 MED4 MEF2A MEF2C MEIS2 MFAP2 MGAT4B MIB1 MICAL2 MID1 MIF MIMS2 MINDY2 MKNK2 MLLT6 MMP14 MMP15 MMP28 MMRN2 MRAS MSI2 MSN MTCH1 MTMR2 MX2 MYCT1 MYL12A MYO1C MYO5A NAA20 NAB1 NAGA NAP1L1 NAPSA NCK1 NCKAP1 NCOA3 NCOA7 NDFIP1 NDUFA8 NECAP2 NEDD9 NET1 NFE2L1 NFE2L2 NFIB NFIL3 NFKBIA NFKBIZ NHERF2 NIPBL NOP53 NOS3 NPDC1 NPR1 NPTN NR2F1 NR2F2 NREP NRP2 NUAK1 NXN OAS2 OLFM1 OLFML2A OLR1 ORAI1 OSBPL8 PALM PALM2AKAP2 PAM PCDH17 PCF11 PCGF2 PCMTD1 PDE2A PDE4D PDE7B PDIA5 PDS5B PDZD8 PEA15 PECAM1 PFDN4 PGAP1 PGK1 PI16 PIEZO1 PIK3IP1 PITPNM2 PKP4 PLAAT3 PLAT PLAUR PLD3 PLEKHG1 PLEKHO1 PLK2 PLPP1 PLPPR5 PLSCR3 PLVAP PNP PNRC1 PNRC2 POLR2F PPM1F PPP1R14B PPP1R15A PPP2R5A PPP3CA PRCP PREPL PREX2 PRICKLE2 PRKAR1A PRKCB PRKCH PRKD3 PRR13 PSAP PSMA3 PSMB8 PSMB9 PSMC4 PSMC6 PSME1 PSME2 PTGS2 PTP4A2 PTPN11 PTPRB PTTG1IP PXN QPCT RAB11A RAB15 RAB1A RAB1B RAI14 RALA RAMP2 RAP1B RAPGEF5 RASGRP3 RASSF3 RASSF9 RB1 RBM18 RBMS1 RBMS2 RDH10 RDX REEP3 RFX7 RGL2 RHEB RHOA RHOB RIN2 RIPOR1 RND1 RNF7 ROCK1 RORA RPIA RPL15 RPL23 RPL35A RPS28 RPS6KA3 RRAS RSPO3 RUNX1T1 S100A10 S1PR1 SAE1 SAMD9 SAR1A SARAF SBSPON SDCBP SEC11A SELENOF SELENOM SELENOT SEMA3A SEMA6A SEPTIN2 SERINC1 SERINC3 SERPINB6 SERTAD1 SERTM1 SESN3 SGK1 SGMS1 SH3BGRL2 SH3BP5 SH3GLB1 SH3GLB2 SHC1 SHE SHISA5 SIPA1L1 SKAP2 SKIL SLC12A7 SLC1A5 SLC22A17 SLC39A10 SLC39A8 SLC44A2 SLC6A6 SLC7A8 SLCO2A1 SLK SMAD4 SMAD6 SMAD7 SMOC1 SMTN SNAP23 SNRK SNTB2 SNX13 SOCS3 SOX18 SOX7 SPAG9 SPCS3 SPNS2 SPRY2 SPTAN1 SPTBN1 SPTLC2 SRPX SSBP4 SSPN ST8SIA2 STAT1 STC1 STXBP6 SULT1A3 SUMO2 SWAP70 SYAP1 SYPL1 TAMALIN TANC1 TAOK2 TBC1D20 TCF4 TCN2 TCTA TEK TES TGFB1 TGFB2 TGFBR2 TGM2 THSD1 THY1 TIAM1 TIE1 TIFA TIMP3 TINAGL1 TIPARP TLE3 TLE4 TLE5 TLNRD1 TM2D1 TM4SF1 TMBIM1 TMC6 TMEM106A TMEM123 TMEM132C TMEM243 TMEM245 TMEM248 TMEM50A TMEM50B TMOD3 TMSB10 TNFRSF1A TNFRSF1B TNFRSF21 TNPO1 TNRC6A TNS2 TOMM20 TP53I11 TPD52 TPM3 TPST1 TPST2 TRA2B TRIB1 TRIB2 TRIM22 TRIM44 TRIOBP TSPAN11 TSPAN14 TSPAN5 TUBA1B TUBB6 TXNL1 TXNRD1 UBC UBE2K UBE2L6 UBE2Q1 UBL5 UBXN1 UFD1 USP53 VAMP5 VASP VAT1 VCP VDAC2 VGLL4 VMP1 VSIR VTA1 WBP4 WDR82 WIPF1 WNT2 WNT9B WSB1 WWC3 WWTR1 YBX3 YES1 YPEL3 YPEL5 YTHDF2 YWHAH ZBTB22 ZBTB46 ZCCHC17 ZCCHC24 ZDHHC20 ZFP36 ZFPM1 ZGPAT ZMIZ1 ZNF503 ZNF521 ZNFX1
Column: ADVS-11-2403095-s011.xlsb-Endo6_DEGs-gene

Genes (725): AAK1 ABCC1 ABHD17A ABHD17C ABI3BP ACKR2 ACKR3 ACTN1 ADAM10 ADAM19 ADAMTS1 ADD3 ADGRA2 AFDN AGRN AKAP12 ANGPT2 ANGPTL2 ANKH ANKIB1 ANKRD42 ANKS1A ANO6 ANXA1 ANXA11 ANXA2 ANXA5 AOPEP AP1AR AP2B1 APLP2 APOA1 APOLD1 APP ARF6 ARHGAP18 ARHGAP29 ARHGAP6 ARHGEF3 ARID4A ARL4A ARL6IP1 ARL6IP5 ARMC10 ARNT ARPC5L ARRB1 ASAP1 ASAP2 ASRGL1 ATF3 ATF7IP ATP2B4 ATP5MC1 B3GAT3 BBX BCAM BCAR1 BCL6B BCR BHLHE40 BIN1 BOK BTBD2 BTBD7 BTF3 BZW1 C5AR2 C5orf24 CALCRL CALML4 CAP1 CARD10 CARD19 CASP6 CASTOR1 CAV2 CAVIN1 CAVIN2 CAVIN3 CCDC28B CCDC50 CCDC88A CCL21 CCM2L CCNYL1 CD151 CD40 CD47 CD81 CD9 CDC42BPB CDC42EP2 CDC42EP5 CDH13 CDH5 CDIPT CDK2AP1 CDKL1 CDKN1B CDKN1C CDNF CELSR1 CEP170 CEP68 CETN3 CFAP298 CFL1 CGNL1 CHD3 CHD7 CHD9 CHP2 CKS2 CLCN3 CLDN5 CLDND1 CLEC2B CLEC3B CLK1 CMTM3 CMTM7 CMTM8 CNBP CNN3 COG3 COL18A1 COMMD6 COPZ2 COQ10B CORO1C CPD CPNE3 CREBBP CRIM1 CRK CSNK1G3 CST7 CTNNB1 CTNND1 CXXC5 CYB5B DAB2 DCTN3 DDX17 DDX3X DENND2A DENND2C DEPDC1B DHRS3 DIAPH2 DIPK1B DNAJB4 DNAJC10 DNASE1L3 DOCK6 DOCK9 DST DTNBP1 DTX1 DUSP1 DUSP5 DUSP6 DYNLRB1 ECE1 EDEM2 EEF1A1 EEF1D EEF1G EEF2 EEIG1 EFCC1 EFNA1 EGFL7 EGR1 EHD1 EIF1 EIF2AK1 EIF3E EIF3F EIF3G EIF3H EIF3M EIF4A2 EIF4E ELF2 ELK3 ELK4 EML4 EMP1 ENPP6 ENY2 EPB41L2 EPHB4 ERBB3 ESD ETS1 EVI5 FABP5 FAM204A FBLN2 FBXO33 FES FGD6 FGL2 FILIP1 FKBP8 FLI1 FLRT2 FLT4 FOS FOSB FOXO1 FOXP1 FRMD4B FSCN1 FXR1 FYCO1 FZD6 GABARAPL2 GABPB1 GALNT1 GALNT18 GARRE1 GAS6 GAS7 GCNT2 GDI2 GGCX GGT5 GHSR GIT1 GJA1 GJA4 GJC2 GLS GNAI1 GNAI2 GNB1 GNG10 GPCPD1 GPIHBP1 GPM6A GPRC5C GPX1 GRAMD1A GSDMD GTF2I GUK1 GXYLT1 H3-3A HAPSTR1 HDAC2 HDAC7 HDGFL3 HECA HERC2 HES1 HEXB HHEX HLTF HNRNPA0 HNRNPA1 HNRNPH3 HNRNPK HNRNPR HNRNPUL1 HOXA5 HOXB7 HOXD8 HPF1 HS3ST1 HSD11B1L HSD3B7 HSP90AB1 HSPA8 HSPB1 HYAL2 ID1 IER3 IER5 IGF1 IGFBP4 IGFBP5 IL27RA INO80C IPO11 ISCU ITGA6 ITGA9 ITGB1 ITGB4 ITM2A ITM2B JCAD JUP KANK3 KCNAB3 KDM5A KIF26B KLF10 KLF2 KLF4 KLF6 KLF9 KMT2E KRAS KTN1 KYAT3 LAMA4 LAMB1 LAMC1 LAPTM4A LAPTM5 LASP1 LAYN LDB1 LDB2 LEPROT LFNG LIMD1 LMNA LMO2 LOXL1 LRRC32 LRRC70 LRRC8A LYN LYVE1 MACF1 MACROH2A1 MAF MAFF MAGI1 MAML2 MAN2A1 MAP1LC3B MAP3K1 MAP4K2 MAP4K5 MARCHF3 MARCKS MDFI MDK MED13L MED31 MEF2A MEF2C METRNL MEX3D MFNG MGAT5 MGLL MIB1 MICALL1 MICU2 MIDN MINDY2 MLF2 MLLT10 MME MMP14 MMP17 MMP2 MMP28 MMRN1 MPDZ MPP7 MPZL1 MRAS MRPL22 MRPL52 MSL3 MSN MSRB3 MTMR2 MTUS1 MYCT1 MYL12A MYO5A N4BP3 NAP1L1 NCK1 NCOA3 NDFIP1 NDRG1 NEXN NFAT5 NFE2L1 NFIA NFIB NFIC NFIX NFKB1 NID1 NIPSNAP2 NME2 NOL4L NOP53 NOTCH1 NPM1 NPTN NR2F1 NR2F2 NRAS NREP NRIP1 NRP2 NUDT3 NXN OLFM1 OLFML2A OXR1 PACSIN2 PAIP1 PALM2AKAP2 PARD6G PARK7 PCBP2 PCMT1 PCMTD1 PDAP1 PDE3B PDE4B PDE7B PDGFA PDIA5 PDLIM1 PEA15 PEAR1 PECAM1 PEF1 PFDN2 PFDN4 PGM5 PHACTR2 PHLDA2 PHLDB2 PIEZO1 PIEZO2 PIP5K1C PLCD1 PLCG1 PLEC PLEKHG1 PLPP1 PLSCR3 PLSCR4 PLXDC2 PNN PNRC1 POLR1D POLR1F POLR2F PPFIBP1 PPIA PPM1F PPP1R14B PPP1R15A PPP1R18 PPP2R1A PPP3CA PRELID1 PRKAG2 PRKCZ PROCR PROX1 PRR5 PSEN1 PSIP1 PSMB2 PTBP3 PTK2 PTMA PTPN11 PTPN18 PTS PTX3 QARS1 RAB11A RAB1B RAB3IL1 RAB8B RACK1 RAI14 RALB RALGAPA2 RALY RAMP2 RAP1B RAP2A RAPGEF5 RARRES2 RASGRP3 RASSF9 RBM8A RCAN3 RCBTB2 RCN2 REEP1 REEP3 RELN REV3L RFK RFTN2 RGS19 RHOBTB1 RHOJ RNF38 RNMT ROBO4 RPL10 RPL11 RPL14 RPL15 RPL17-C18orf32 RPL21 RPL22 RPL23 RPL23A RPL27 RPL28 RPL29 RPL3 RPL31 RPL34 RPL35 RPL35A RPL36A-HNRNPH2 RPL37 RPL38 RPL4 RPL5 RPL6 RPL7 RPL7A RPLP0 RPLP2 RPS11 RPS12 RPS13 RPS15 RPS15A RPS16 RPS18 RPS19 RPS2 RPS20 RPS21 RPS23 RPS25 RPS27A RPS28 RPS3 RPS3A RPS5 RPS6KA3 RPS8 RPS9 RPSA RTRAF RUNX1T1 S100A10 S1PR1 SCN1B SCN3A SDHD SEMA3D SEMA6A SEPTIN10 SEPTIN9 SERBP1 SERINC5 SERPINB6 SERPINB9 SERPINE1 SESN3 SESTD1 SF3B1 SH2D3C SH3BGRL3 SH3D19 SH3GL1 SH3GLB1 SHC1 SHOC2 SIAH1 SIRPA SKIL SLC25A24 SLC38A2 SLC41A1 SLCO2B1 SLK SMAD1 SMAD5 SMARCA2 SMARCA4 SMTN SNED1 SNRK SNRPG SNTB2 SOCS5 SOX18 SOX7 SPEN SPTBN1 SRGAP1 SRI SSB STAB1 STK25 STRAP STRN STRN3 SUMO2 SUN1 SVIL SYPL1 TAF7 TAL1 TAMALIN TANC1 TBCD TC2N TCAF1 TCEA2 TCF12 TCF4 TCN2 TEAD1 TERF2IP TET1 TFDP2 TFPI TGFB1 TGFB3 TGFBR2 TGIF1 TGIF2-RAB5IF THAP2 THOC7 TIE1 TIMP1 TIMP3 TIPE3 TJP1 TM6SF1 TMA7 TMEM204 TMEM223 TMEM245 TMEM52 TMOD4 TMSB10 TMSB4X TNIP1 TNPO1 TNRC18 TP53 TPD52 TPM3 TPM4 TPRA1 TPT1 TRAK1 TRIM47 TRIOBP TRIP6 TRPC4AP TRPC6 TSC22D2 TSC22D4 TSPAN12 TSPAN13 TSPAN14 TSPAN18 TSPAN5 TSPAN9 TSPO TTC9 TTLL12 TTYH3 TUBA1B UBC UBE2E2 UBE2J1 UBE2Q1 UBE3A UBL5 UBTD1 UBTF UFC1 ULK1 UNC5B USP31 UTRN VAMP5 VGLL4 VIM VWF WASF3 WWTR1 YAF2 YAP1 YBX1 YES1 YTHDC1 YWHAB YWHAH ZBTB10 ZCCHC24 ZDHHC17 ZDHHC20 ZDHHC3 ZFAND5 ZFP36 ZFP36L1 ZKSCAN1 ZMYND8 ZNF428 ZNF521 ZNF800 ZSWIM6
Column: ADVS-11-2403095-s011.xlsb-Endo7_DEGs-gene

Paper: PMC11321654 (part 7 of 9)
